Gene lists read by software from the paper's tables and supplementary files (Rummagene). Names were converted to human gene symbols, whatever the organism studied; row order is not kept.

Genes (15): SMARCB1 SMURF2 SNAI1 SOCS1 SOD1 SORBS2 SOX2 SOX5 SP1 SPIN1 SPOP SRC SREBF1 SRSF1 STAT5B
Column: jcav15p4700s1.pdf-0-Unnamed_0

Genes (28): BAG3 BCL6 BHLHE40 BLK BLVRA BMI1 BRAF BRCA1 BRD7 BTG3 CAV1 CBX7 CBX8 CCND1 CDK1 CDK18 CDK2AP1 CDK4 CDK6 CDKN1A CDKN1B CDKN1C CDKN2A CDKN2AIP CDKN2B CEBPB CENPA SELENOH
Column: jcav15p4700s1.pdf-1-AXL

Genes (28): FOS FOXM1 FOXO3 FXR1 G6PD GAPDH GATA4 GKN1 GLB1 GNG11 GRK6 HDAC1 HDAC4 HEPACAM HIVEP1 HJURP HK3 HMGB1 HRAS HSPA5 HSPB2 ID1 ID4 IFNG IGFBP1 IGFBP3 IGFBP5 IGFBP6
Column: jcav15p4700s1.pdf-1-FBXO31

Genes (26): MAP2K2 MAP2K6 MAP2K7 MAP3K6 MAP3K7 MAP4K1 MAPK12 MAPK14 MAPKAPK5 MAST1 MATK MCL1 MCRS1 MDH1 MECP2 MMP9 MOB3A MORC3 MVK MXD4 MYC MYLK NADK NANOG NDRG1 NEK1
Column: jcav15p4700s1.pdf-1-MAP2K3

Genes (28): CAVIN1 PMVK PNPT1 POT1 POU5F1 PPM1B PPM1D PRKCD PRKCH PRMT6 PROX1 PRPF19 PSMB5 PSMD14 PTTG1 RAD21 RAF1 RB1 RBP2 RBX1 RNASEL RPS6KA6 RSL1D1 RUNX1 RUVBL2 SENP1 SENP2 SENP7
Column: jcav15p4700s1.pdf-1-PML

Genes (27): STK40 SUPT5H SYK TACC3 TBX2 TERF2 TERT TFAP4 TFDP1 TGFB1I1 TLR3 TMSB4X TNFSF13 TNFSF15 TOP1 TP53 TP63 TPR TRIM28 TRPM8 TXN TXNIP TYK2 UBTD1 USP1 VEGFA VENTX
Column: jcav15p4700s1.pdf-1-STK32C

Genes (11): CCN1 CKB CPEB1 CSNK1A1 CSNK2A1 CTNNAL1 CXCL1 DDB2 DEK DGCR8 DHCR24
Column: jcav15p4700s1.pdf-2-CHEK1

Genes (11): CXCL8 ING1 ING2 IRF3 IRF5 IRF7 ITGB4 ITPK1 ITPKB ITSN2 KCNJ12
Column: jcav15p4700s1.pdf-2-IL1A

Genes (11): NEK6 NFE2L2 NINJ1 NOTCH3 NOX4 NR2E1 NTN4 NUAK1 OTX2 P3H1 PATZ1
Column: jcav15p4700s1.pdf-2-NEK4

Genes (11): SFN SGK1 SIK1 SIN3B SIRT1 SIRT6 SIX1 SLC13A3 SLC16A7 SMARCA4 SMG1
Column: jcav15p4700s1.pdf-2-SERPINE1

Genes (10): WNT2 WRN WT1 WWP1 XAF1 YAP1 YPEL3 ZFP36 ZMAT3 ZNF148
Column: jcav15p4700s1.pdf-2-WNT16

Paper: PMC11242350
